Gene lists read by software from the paper's tables and supplementary files (Rummagene). Names were converted to human gene symbols, whatever the organism studied; row order is not kept.

Genes (102): RGPD6, FAM156A, TMSB4X, RPS12, TMEM265, CNOT3, MT-ND2, H2AC16, LOC102724594, MT-ND4L, S100A11, REEP5, JAK1, MAGED4B, EP300, ABCG1, SPCS1, PACS1, ZNF235, ARPC1A, FAM156B, ZFP36L1, TMEM164, ABCA1, PABPC1, JUND, TANK, HNRNPH2, RPL28, H3C2, NACA, NUTF2, RPL32, H2BC9, H4C5, COX7C, IFITM2, MT2A, MAGED4, H2BC14, EIF1, ARLN, FTH1, RPL37, SERF1A, RPS4X, VARS1, TXNRD1, MT-CO3, H2BC17, RPL14, JUP, RPS2, UCP2, POLR2A, RPL38, H3C11, MT-ND3, PLBD2, POR, ITGB6, SREBF1, WBP11, SLC7A5, EPCAM, MT-CO2, GRN, HNRNPA1L2, SCD, H2BC15, NDUFC2, CYP1B1, GREB1, ACTB, RPS16, ECHS1, YWHAB, MT-ND1, ST3GAL1, SLC3A2, MT-ND4, OGDH, RPS23, POM121C, PPA2, BIVM-ERCC5, UBR4, H2BC21, ISOC1, NOTCH3, MT-CO1, BAG3, AHRR, MT-CYB, ERP44, ALDH1A3, UBQLN2, RPLP1, COMMD3-BMI1, MT-ND5, S100A10, IFITM3
Column: mmc2.xlsx-significant-gene
Caption: whole-RNA sequencing on two biological replicates. We were able to obtain only 168 transcripts (**Table S1**)  Table S1. Differentially expressed transcripts upon quercetin treatment

Genes (347): DNAJC19, ITGA7, FTH1, BCAR3, ACSF2, ARPP19, SERPINA1, PPP3R1, ARVCF, PDE5A, DCLK2, PABPC4, GLIS3, CPE, C19orf53, TOMM7, TTC9C, TXNDC15, PRELID3B, SERF1B, NIBAN2, CYB5B, LRP6, TAX1BP1, MCM4, DHFR, KDM4D, TMEM168, MGAT4A, NMT2, CLUH, LFNG, CSGALNACT1, BAX, SMAP1, RBM12B, CSNK1A1, EXOC3L4, CHMP3, NONO, TOMM40, DTWD2, EEIG1, OR10D3, MICOS13, SMN2, PARK7, SHKBP1, TMEM97, RENBP, ZDHHC2, TOP2B, ACADM, BIN2, RBAK-RBAKDN, S100A10, NFYC, EMB, RDH10, RPL23A, MOG, TAP2, SRI, TMEM253, SLC12A1, HLA-DRA, S1PR5, CTDSP1, DDX24, LRP8, UQCC5, RAPGEF1, ABCC2, PTGES3L, SLC60A2, MSANTD3, PPP2R2A, FOXI1, HNRNPA2B1, GAS2L1, DDB1, DNAAF11, UMODL1, ALOX12B, CHID1, NAA10, INTS7, ZER1, TGFBR1, POLR2M, LYAR, CDC40, TMEM171, RBM34, LRRC63, PSORS1C1, PDHX, SHMT2, ITGB7, CRNKL1, TRIP12, CUTC, GNB1, POLR2B, ATF6, ZBED8, HSPB1, AKAP3, WDR87, N4BP2, RGS12, ZMAT1, IP6K2, EIF3M, KIF20B, SLC44A4, MRPL23, TOX3, SMARCC1, AKT3, CANX, KLK4, STAU2, PEX13, TMBIM6, EXO5, MAPK1IP1L, ANTKMT, SCNM1, IPO9, CLIC5, MCM3AP, ZNF410, DEK, RHBDF2, CDKN1A, SPARCL1, FZD3, HPRT1, OAZ3, SPCS2, ZPR1, ZNF829, COMMD9, PPIH, KPNA4, SCARA5, CYP2B6, NPAS1, SLC8B1, SLC34A3, SNRPD3, NBPF6, BBS5, POP1, POLH, MAP2K3, ZNF684, AFG3L2, RPL3L, AHRR, AMPD1, CHN1, UBE2D3, NAPSA, HR, ICA1L, AIFM2, KANK3, CATSPER1, SRP19, ZMYND15, DDX5, CHCHD3, BCL7B, MOCS2, JPH1, SLC35B4, SYN1, ELP2, ATG4C, C1QTNF12, KIF12, FGGY, AKR1B1, TIMM29, MUTYH, IKZF4, SPIDR, SPATS2L, TTC16, STAM, PCDH9, CFAP57, CORO1C, RPP40, WDR43, SPIN3, GNGT1, SLC6A1, TMEM64, ASDURF, PAPSS2, AIG1, TMEM132B, SLC35B1, CD96, RBP5, GRSF1, DTL, POLA2, PRKAR1B, TBC1D23, PSMA1, DIPK2A, ZDHHC20, TCAF1, DKK1, CUX1, APTX, LARP7, ACKR2, DNAJC7, ZNF281, RASSF8, NFATC3, PABPC1, DIMT1, CHRAC1, LARP1B, RRM1, SVBP, LOC102724594, UBE2S, COA8, HDGF, UBE3A, ISY1, C15orf40, GNAS, OTUD3, MARCHF6, DIABLO, EMC3, TP53AIP1, FBXO28, TLE4, SNRPE, PDGFRB, NKAPD1, RPS6KA2, SIRAL2, RWDD4, SRPK1, PGBD1, CAMKK1, PTCH1, ASAH1, GFM1, MBP, PPP1R10, HNRNPH1, TMPRSS2, MMAA, AP4M1, DBP, ADGRG6, PLAT, SLC39A4, SLC4A8, NACC2, UBE2V1, DYNC1LI1, AGR3, OTOGL, TENM1, CYCS, CCDC90B, EIF1, UBE2H, VPS53, TYMP, SAP30L, DNAJC4, SLC25A32, NAA50, RALGPS2, TAB2, FSCN3, FBXW7, GEM, C8orf82, DARS1, ZNF561, MGP, CACNA1B, SEMA4C, AKAP1, STX1A, BEND6, DIO1, RNF14, CACNA2D3, ZKSCAN1, CCDC12, CD1B, CYBRD1, CFAP45, CYP4A11, TSSK4, RIMS3, LMNB1, ZFP90, ABCC8, ACTN4, SRSF6, ZCCHC4, TBCE, ZNF691, HUS1, RPL22L1, PTPRK, SETBP1, UBXN7, PANK3, ATP5PO, ACAN, METTL8, MPC2, SGPL1, THRB, PCDH11Y, MORF4L1, SNX18, DDX19B, GCLM, ORMDL3, BTN3A2, INKA2, STARD7, SORT1, GALT, APBA1, UHRF1, ALDH7A1, TM7SF2, TRIM6
Column: mmc3.xlsx-M_T1T2_C2C3_diffsplice_gt10-external_gene_name
Caption: be classified into six different categories based on the type of event (Figure 8B) (**Table S2**)  Table S2. Differentially spliced transcripts upon quercetin treatment

Paper: PMC9576543
